Paper: PMC11274601
Gene lists read by software from the paper's tables and supplementary files (Rummagene). Names were converted to human gene symbols, whatever the organism studied; row order is not kept.

Column: cancers-16-02507.nxml-Table_2-Target
Genes (11): S100A9, MT-CO2, CCL2, ARG1, IL6, PDE5A, CXCR2, ROS1, TLR9, CSF1R, ELANE
